Paper: PMC11828860
Source: Rummagene, which extracts columns of genes from supplementary tables. Genes are given as human symbols even where the study used another organism, and not in the table's order.

Column: 41419_2024_7250_MOESM3_ESM.xlsx-Sheet1-Supplementary_Table_2
Genes (14): QKI RBM7 HNRNPA3 PYCR1 TPM3 RBM4B EIF4A3 RRP7A SNRNP40 MRPL19 TIMM50 FN3K MRPL15 SFXN1

Column: 41419_2024_7250_MOESM4_ESM.xlsx-Sheet1-GeneName
Genes (357): POU2F3 SRRM5 PCDHGB7 SEC31B RHCE HIVEP1 CDKL2 DYNLT3 C13orf46 SYCP3 HUS1B UBXN8 ADRB1 ZNF620 CCDC92 SLC33A1 GCNA CELA2B NHLH1 RTKN2 LASP1NB FEM1A VSIG2 CRYBG3 MMP19 CTRC EXTL1 KIAA0825 OVOL2 CXCL1 TP63 CES3 ATRX CD101 ARHGAP22 LRRC75A CCR7 TEP1 KTI12 TERT FMO5 CD160 COL11A2 CHRNA5 FAR2 SSUH2 KHK DSE GRIN2C ADAM22 TTC24 RBM44 SIAH1 RANBP2 GAL3ST4 SCG5 COL17A1 PRR20G CYP27A1 PEAK1 MTFP1 CLEC18B FAM229B NUDT14 PI4K2B AVIL CD74 MAP3K15 MMP23B DNAJC18 EHF CCDC73 MKI67 MATN2 SLC38A6 SPINK6 IGSF1 CSAG1 GOLGB1 SPTB ACP4 FPGT SEPTIN1 GABRR2 PPARGC1A YPEL1 LRRC32 MMP9 DNAAF1 CMYA5 ZNF292 SSX1 ZNF185 MCC ZG16B PDE6G SLC6A12 TIGD1 S1PR1 SCGB3A2 UCN2 GPR62 DHRS12 TMPRSS6 ANKRD12 WNT2B MCM10 MECOM CENPF TMEM255B IL3 C5AR1 RAPGEF4 CDON TCN2 TMEM47 MFNG COPZ2 MMRN2 MINDY4 RTEL1 DOK3 TRIM73 SPATA1 PTPRD CYP4F11 CEP128 H4C15 SPRY1 CFAP44 ADCK1 ISLR ETFRF1 SCOC VWCE P2RX1 CCDC62 CASP8AP2 SLCO2A1 IFITM5 SLCO1C1 IL13RA2 CCDC146 B3GNT4 TRIM54 AGR2 TMOD2 TM4SF19 TBC1D10C ST6GALNAC2 CTRB2 ITGAX SLC25A18 SAXO4 KRT15 PNMA2 VWA5B2 NID2 ATP8B4 EDDM13 HIVEP2 COL12A1 NLRP10 RNF112 IFI44 PTCH2 EDA HAUS7 GRK3 SPNS2 NR3C2 ALAS2 PRSS48 MLANA RNF222 GALR2 ATP8A1 INPP5D NPC1L1 LGALS9 EEF1AKMT2 TFF1 DNAJB13 CEACAM1 CRIP1 CFP PIEZO2 ZNF333 RFX3 CAPS PEX5L PEX12 GNG13 MUC5B ZDHHC11 NKX2-8 CTRB1 TACR2 GARIN1A MTUS2 PCK1 ALOX12B CA14 CALB1 TRIM31 CORIN P2RX2 ASPM CASP14 TMEM154 ZNF585A TAS1R3 SPDYA KCNH5 CSF2 PAPLN ZSWIM7 ANGPTL8 PSD3 C1QTNF3 PZP MUC2 GREB1 CDH5 KCNS1 JSRP1 TAS2R5 APOE ARL2BP MYZAP LSMEM1 APC GPR160 NPIPB6 SLA CISD2 ARHGAP8 IFITM10 ARL15 CCDC15 NR6A1 CCDC126 CD7 SCARF1 WDR5B CNGB1 C14orf132 SYT7 AOC3 SLC22A13 SH3BP1 ACOX2 DOCK11 CFAP69 SLC9C1 UNC5A SERTAD4 THAP10 ITGA11 OLFML1 ETFBKMT MAB21L3 TOP2A IL3RA STPG3 SOWAHD RRM2 UTRN DYRK4 ALPK3 GFAP KCNT1 RASSF4 SULT1A3 TIGAR ZNF285 USP27X RPS27L ZBED8 DOP1A DZIP3 ACTR3C VAV3 BCL2L2-PABPN1 NDST2 SPATA12 ENDOU OTOF CCDC61 PARD6G FGFBP3 COL9A2 ZNF221 PCM1 FES DDN MTUS1 KDM4D TULP1 LILRA6 CFAP410 AIM2 ROBO1 CRHR2 CCDC39 TLCD4-RWDD3 AMN SYNE2 NLGN3 IL12RB2 HSPA6 DHH PPP1R9A NCK2 MASP2 ZNF773 SPTBN5 MTG1 CYP2E1 TMEM269 KLF12 GPR161 ZNF555 SLC16A8 IL7R TRIB2 SLC9B1 CALHM3 OLR1 ZNF821 SYTL4 DYNC2H1 SYT2 PRCD JMJD7 GOLGA4 PLA2G10 TMC6 ZNF114 ABAT NREP C1orf162 LEKR1 ASB18 MKRN2OS FCRLB PHF3 SYTL2 RASSF6 ZBED6 RUNDC3A ASIC4 CCDC92B LRRC73 IL24 SLC22A2 SDHD
